Paper: PMC8183932
Gene lists read by software from the paper's tables and supplementary files (Rummagene). Names were converted to human gene symbols, whatever the organism studied; row order is not kept.

Column: JCLA-35-e23797.nxml--mRNA
Caption: A total of **1**  The top 10 significantly related mRNAsCA12FABP4DECR1BAIAP2IL1RAPL2PPARDLAD1TSPAN10LDOC1ZNF853
Genes (10): LAD1, BAIAP2, CA12, PPARD, DECR1, TSPAN10, IL1RAPL2, ZNF853, LDOC1, FABP4
